Paper: PMC13661859
Source: Rummagene, which extracts columns of genes from supplementary tables. Genes are given as human symbols even where the study used another organism, and not in the table's order.

Column: v1.xml-Table_1-Primer_sequence_5_-3
Genes (14): ACOT4, ALDH3A1, B3GALT1, GAPDH, IFNG, MMP1, NFKB2, PCSK6, PTK2, SERPINA1, SHMT2, SIRT7, ST3GAL1, SUCLA2

Column: 726_2026_3535_MOESM2_ESM.xlsx-succinylation-Supplementary_Table_S1_565_SRGs
Genes (533): ABCB1, ABCC8, ABCG2, ACAA1, ACAA2, ACACA, ACADVL, ACAT1, ACAT2, ACLY, ACO2, ACOT1, ACOT11, ACOT12, ACOT2, ACOT4, ACOT6, ACOT7, ACOT8, ACOT9, ACSS2, ACSS3, ACTA1, ACTB, ACY1, ADIPOQ, ADPRH, ADSL, ADSS1, ADSS2, AK1, AKR1A1, ALAD, ALAS1, ALAS2, ALB, ALDH3A1, ALDH9A1, ALDOA, ANXA2, ANXA7, APEH, APOA1, APOC1, APP, ARRB2, ASGR2, ASPH, ATP2A1, ATP2A3, ATXN2L, B3GALNT1, B3GALT1, B3GALT2, B3GALT4, B3GALT5, B3GAT1, B4GALT1, B4GALT2, B4GALT3, B4GALT4, B4GALT6, BAG3, BCL2, BMP1, BMP8B, BRCA1, BRD9, C1R, C3, C4A, C4B, C4B_2, CACNA1S, CAPN1, CAPN2, CAPN3, CAPRIN1, CARD16, CARM1, CASP1, CASP4, CAST, CAT, CBLIF, CCK, CCKAR, CCKBR, CCL11, CCND2, CD160, CD4, CD55, CDC25A, CDH1, CDK1, CDK4, CDKN2A, CECR2, CELA2A, CES1, CETP, CHERP, CLPP, CMA1, CPQ, CPS1, CPT1A, CRMP1, CRTC2, CRYAA, CRYAB, CS, CSN1S1, CTBP1, CTH, CTNNB1, CTRL, CTSB, CTSG, CTSH, CTSK, CXCL8, CYBA, CYBB, CYCS, CYP2A6, DBI, DBT, DDX5, DGUOK, DHFR, DHPS, DHTKD1, DLAT, DLD, DLST, DMD, DNAH8, DNTT, DSG1, DSP, DSPP, ECHS1, EDN1, EDN3, EDNRA, EDNRB, EEF1A1, EEF1G, EGFR, EIF5A, ELANE, ELN, ENO1, ENPP3, EPRS1, EWSR1, F12, F2, F3, F8, FAH, FCER2, FECH, FEN1, FGB, FGF2, FH, FKBP2, FKBP9, FLG2, FN1, FOLH1, FUBP3, FUT8, FXN, G3BP1, G6PD, GAA, GALP, GANAB, GANC, GAPDH, GART, GBA2, GBA3, GCAT, GCDH, GCK, GLA, GLRX5, GLS, GLUD1, GLUL, GLYATL1, GOT2, GPD1, GPD2, GPI, GSDMD, GSDME, H2AC1, H2AC11, H2AC12, H2AC13, H2AC14, H2AC15, H2AC16, H2AC17, H2AC18, H2AC19, H2AC20, H2AC21, H2AC25, H2AC4, H2AC6, H2AC7, H2AC8, H2AX, H2AZ1, H2BC10, H2BC11, H2BC12, H2BC12L, H2BC13, H2BC14, H2BC15, H2BC17, H2BC18, H2BC21, H2BC26, H2BC3, H2BC4, H2BC5, H2BC6, H2BC7, H2BC8, H2BC9, H3-3A, H3-3B, H3-4, H3-5, H3-7, H3C1, H3C10, H3C11, H3C12, H3C13, H3C14, H3C15, H3C2, H3C3, H3C4, H3C6, H3C7, H3C8, H4C1, H4C11, H4C12, H4C13, H4C14, H4C15, H4C16, H4C2, H4C3, H4C4, H4C5, H4C6, H4C8, H4C9, HADH, HADHB, HAT1, HBZ, HDAC1, HDAC2, HMBS, HMGCL, HMGCR, HMGCS2, HNRNPH3, HP, HPD, HPRT1, HRNR, HSD17B4, HSP90AB1, HSPA1B, HSPA5, HSPA8, HSPA9, HSPD1, HSPE1, IDE, IDH2, IFNG, IGFBP3, IKBKG, IMPDH2, INS, INSR, IRF2BP2, ITGA4, JUP, KAT2A, KCNK3, KEAP1, KGD4, KLK3, KLK6, KLK7, KRT8, LACTB, LALBA, LDHA, LGMN, LIPA, LPO, LTF, M6PR, MAN1A1, MAN1A2, MAN1B1, MAN1C1, MAN2A1, MAN2A2, MAN2B1, MAN2B2, MAN2C1, MANBA, MANEA, MAOB, MAP2, MAPK10, MAPK3, MAPT, MAVS, MBL2, MC1R, MC3R, MC5R, MCAM, MCCC1, MCCC2, MCEE, MDH2, ME2, MGAT2, MGAT4A, MGAT4B, MGAT4C, MGAT5B, MIS18A, MMAA, MMAB, MMACHC, MME, MMP1, MMP12, MMP14, MMP2, MMP3, MMP7, MMP9, MMUT, MOGS, MPO, MTR, MVK, NAGS, NCOA3, NEU1, NFKB1, NFKB2, NLGN2, NME4, NONO, NOX4, NPL, NPPB, NPY, NSUN2, NTF4, NUDT19, NUDT7, NUDT8, NUFIP2, OAT, OGDH, OGDHL, OGT, OTC, OXA1L, OXCT1, OXCT2, PAFAH2, PAICS, PARK7, PC, PCCA, PCCB, PCMT1, PCNA, PCSK6, PDHA1, PDHA2, PDHB, PFN1, PGK1, PHPT1, PIN1, PKM, PLCG1, PLCG2, PLTP, POLG, POMC, PORCN, PPIA, PPIB, PPIC, PPID, PPIL1, PPOX, PRDX1, PRDX3, PRDX4, PREP, PRMT5, PRSS3, PRTN3, PSMB5, PSME2, PTK2, PVALB, RAF1, RB1, RBM14, RBP3, RECK, REG1A, REG1B, RGS10, RPS10, RPS27A, RYR1, S100A10, SDHA, SDHB, SERPINA1, SERPINA3, SERPINE2, SET, SF1, SFPQ, SHMT1, SHMT2, SIRT1, SIRT2, SIRT3, SIRT4, SIRT5, SIRT7, SLC16A1, SLC22A8, SLC25A38, SLC25A5, SLC2A1, SLC35A3, SLC36A1, SLC7A7, SLCO1B1, SMAD1, SMAD5, SMAD6, SMAD7, SMARCC1, SOD1, SQSTM1, SREBF2, SRI, ST3GAL1, ST3GAL2, ST3GAL3, ST3GAL4, ST6GALNAC4, STEAP3, STUB1, SUCLA2, SUCLG1, SUCLG2, SUGCT, SUMO1, SUV39H1, SYP, TAC1, TAC3, TACR1, TACR2, TACR3, TAF1, TCN2, TF, TFG, TFRC, TGM1, TIMP1, TIMP2, TK2, TKT, TMPRSS15, TNF, TPO, TPP2, TTR, TUBA1B, TUBB, TXN, TXN2, TYMP, U2SURP, UBA52, UFD1, UGT1A9, UGT2B7, UQCRB, UROS, VIM, VWF, WDR77, YEATS4, YWHAZ

Column: 726_2026_3535_MOESM3_ESM.xlsx-Sheet1-Supplementary_Table_S2_299_DE-SRGs
Genes (299): ABCB1, ABCC8, ABCG2, ACAA2, ACADVL, ACAT1, ACAT2, ACOT4, ACOT6, ACOT7, ACOT8, ACSS2, ACSS3, ACTA1, ADIPOQ, ADPRH, ADSS1, ADSS2, AKR1A1, ALAD, ALAS2, ALDH3A1, ALDOA, APEH, APOA1, APOC1, ASPH, ATP2A1, ATP2A3, ATXN2L, B3GALNT1, B3GALT1, B3GAT1, B4GALT1, B4GALT2, B4GALT3, B4GALT4, B4GALT6, BMP1, BMP8B, BRCA1, C1R, C3, C4A, C4B, CACNA1S, CAPN1, CAPN3, CARM1, CAT, CBLIF, CCK, CCKAR, CCKBR, CCL11, CCND2, CDC25A, CDH1, CDK1, CDK4, CDKN2A, CELA2A, CES1, CETP, CLPP, CMA1, CPS1, CRTC2, CRYAB, CTSG, CXCL8, CYBA, CYCS, CYP2A6, DHTKD1, DMD, DNAH8, DSP, DSPP, EDN1, EDN3, EDNRB, EGFR, EIF5A, ELANE, EPRS1, F12, F2, F3, F8, FAH, FCER2, FEN1, FGB, FGF2, FH, FKBP2, FLG2, FN1, FUT8, G6PD, GAA, GAPDH, GCAT, GCK, GLA, GLYATL1, GOT2, GPD1, GSDMD, GSDME, H2AC11, H2AC12, H2AC13, H2AC14, H2AC16, H2AC17, H2AC18, H2AC19, H2AC20, H2AC21, H2AC4, H2AC6, H2AC7, H2AC8, H2AX, H2AZ1, H2BC10, H2BC11, H2BC12, H2BC13, H2BC14, H2BC15, H2BC17, H2BC18, H2BC21, H2BC3, H2BC4, H2BC5, H2BC6, H2BC7, H2BC8, H2BC9, H3-3A, H3-4, H3C1, H3C10, H3C11, H3C12, H3C13, H3C14, H3C15, H3C2, H3C3, H3C6, H3C7, H3C8, H4C1, H4C11, H4C12, H4C13, H4C14, H4C15, H4C2, H4C3, H4C4, H4C5, H4C6, H4C8, H4C9, HADH, HDAC1, HDAC2, HMBS, HMGCS2, HP, HPD, HPRT1, HRNR, HSP90AB1, HSPA5, HSPD1, HSPE1, IDH2, IFNG, INS, ITGA4, JUP, KLK3, KLK7, KRT8, LDHA, LPO, MAN1A1, MAN1B1, MAN2A2, MAOB, MAPK10, MAPT, MBL2, MC1R, MC5R, MCAM, MCCC1, MCCC2, MGAT2, MGAT4A, MGAT4B, MGAT4C, MGAT5B, MIS18A, MME, MMP1, MMP12, MMP14, MMP3, MMP9, MOGS, MPO, NAGS, NEU1, NFKB2, NME4, NPY, NTF4, NUDT19, NUDT7, OGDHL, OTC, OXCT1, PAICS, PC, PCCA, PCNA, PCSK6, PFN1, PGK1, PHPT1, PIN1, PKM, PLCG2, PLTP, PPIA, PPIB, PPIL1, PPOX, PRDX1, PRDX4, PRSS3, PRTN3, PSMB5, PSME2, PTK2, PVALB, RECK, REG1A, RGS10, RPS10, RYR1, SERPINA1, SERPINE2, SET, SHMT1, SHMT2, SIRT7, SLC25A5, SLC2A1, SLC7A7, SLCO1B1, ST3GAL1, ST3GAL4, STUB1, SUCLA2, SUGCT, SUV39H1, SYP, TAC1, TAC3, TACR1, TACR3, TCN2, TF, TFG, TFRC, TIMP1, TIMP2, TK2, TMPRSS15, TNF, TPO, TTR, TUBA1B, TUBB, TXN, TYMP, VIM, VWF, YEATS4, YWHAZ

Column: 726_2026_3535_MOESM4_ESM.xlsx-uniCox-Supplementary_Table_S3_19_survival-associated_genes_identified_by_Univariate_Cox_regression_analysis
Genes (19): ACOT4, ALDH3A1, B3GALT1, CCND2, HDAC2, IFNG, MMP1, NFKB2, PAICS, PCSK6, PTK2, SERPINA1, SHMT2, SIRT7, ST3GAL1, SUCLA2, TACR1, TUBA1B, YWHAZ
